Paper: PMC4522064
Source: Rummagene, which extracts columns of genes from supplementary tables. Genes are given as human symbols even where the study used another organism, and not in the table's order.

Column: 12936_2015_Article_820.pdf-2-F1-2
Genes (18): C12orf57, ATP5PF, C4A, C5, F3, C9, F5, F8, C3, F12, C2, F11, F9, C6, F10, MAMLD1, C7, F7
